Paper: PMC11140213
Gene lists read by software from the paper's tables and supplementary files (Rummagene). Names were converted to human gene symbols, whatever the organism studied; row order is not kept.

Column: mmc1.pdf-0-Unnamed_0
Genes (8): CCL2 CCL3 CCL4 CCL5 CXCL10 CXCL9 IL10 IL6

Column: mmc2.xlsx-EvsCtrl_Sig-GeneID
Genes (1111): A2M AARS1 ABCA1 ABCC1 ABCC5 ABCG1 ABCG2 ABI3 ABTB2 ACE ACO1 ACOX2 ACP3 ACSF2 ACSL1 ACSL3 ACSL4 ACSL5 ACSM5 ACSS1 ACTA2 ACVR1B ADA2 ADAM12 ADAMDEC1 ADAMTS14 ADGRD1 ADGRE1 ADGRE3 ADGRG2 ADM ADORA1 ADORA3 ADRA2B ADRB2 ADTRP AFAP1L1 AFDN AGRP AIG1 AJM1 AK4 AK8 AKR1B1 AKR1C1 AKR1C3 AKR7A3 AKT3 ALDH1A1 ALDH1A2 ALDH1L2 ALK ALOX5AP ALPK2 AMDHD1 ANAPC7 ANG ANGPT4 ANGPTL6 ANKH ANKRD1 ANKRD22 ANKRD33B ANKRD50 AP1B1 AP2A2 APBB1IP APBB2 APOBEC3A APOC1 APOC2 APOE APPL2 ARC ARHGAP15 ARHGAP25 ARMCX1 ARMCX6 ARRDC4 ASAP2 ASGR1 ASPHD2 ASS1 ATF4 ATG4C ATP1B1 ATP1B2 ATP2A3 ATP2C1 ATP7A ATP8B4 ATP9A AXL B2M B3GLCT B3GNT2 BACH1 BATF3 BCL2L11 BCL3 BDH1 BHLHE41 BIRC3 BLNK BMF BMI1 BNC2 BPNT2 BST2 BTBD19 BTG3 BTN2A2 BYSL C1QTNF1 C1R C1RL C1S C2 C3AR1 C3orf62 CA11 CA12 CA2 CAB39L CABLES1 CABYR CACNA2D3 CAD CADM1 CALM3 CAMK1G CAMK2B CAMP CARD6 CASP10 CASP5 CBLN3 CC2D2A CC2D2B CCDC149 CCDC170 CCL1 CCL17 CCL18 CCL19 CCL20 CCL23 CCL8 CCM2L CCPG1 CD160 CD163 CD180 CD1A CD274 CD300E CD300LB CD36 CD4 CD44 CD52 CD63 CD70 CD74 CD80 CD9 CDA CDC20 CDCP1 CDK14 CDK5RAP2 CDKN1A CDKN3 CDYL2 CEACAM3 CEACAM4 CEBPA CEBPB CEBPD CECR2 CERCAM CETP CFB CFD CFH CFP CH25H CHAC1 CHST11 CHST13 CHST2 CIDEB CIROZ CISH CLDN23 CLEC11A CLEC3B CLEC4D CLEC4E CLEC4G CLEC5A CLEC6A CLGN CLIC2 CLIC4 CLTCL1 CLU CMAS CMBL CMIP CMSS1 CMTM7 CNOT12 CNRIP1 COBLL1 COL23A1 COL26A1 COL4A2 CORO2A COXFA4 COXFA4L3 CPVL CREB5 CRHBP CRIM1 CRISPLD2 CRTC3 CRYBB1 CRYL1 CSF2 CSF2RB CSF3 CSF3R CSKMT CST3 CST6 CTSF CTSV CTTN CTTNBP2 CUTA CXCL1 CXCL10 CXCL12 CXCL13 CXCL16 CXCL2 CXCL3 CXCL5 CXCL8 CXCL9 CXCR6 CYBRD1 CYFIP1 CYP27A1 CYP3A5 CYP51A1 DAB2IP DBI DBP DCBLD1 DCUN1D3 DDAH2 DDIAS DDIT3 DDIT4 DDIT4L DDX21 DENND2B DENND5A DEPTOR DESI1 DGKG DGKH DGLUCY DHDH DHRS1 DHRS3 DHRS9 DISC1 DISP1 DLEU7 DLL1 DMD DNAAF9 DNAJC5B DNASE1L1 DNASE2 DNASE2B DOCK6 DRC2 DSC2 DSG2 DST DTX1 DTX2 DUS4L DUSP4 DUSP5 DYRK4 EBI3 EBP ECEL1 EDEM1 EGLN3 EIF4EBP1 EML4 EMP1 ENC1 ENTPD1 ENTR1 EPHB6 EPOP EPRS1 EPS8 EPSTI1 ERG28 ERP29 ERRFI1 ETV5 EXOSC5 EXT1 EXTL2 EYA2 EYA4 F13A1 FABP3 FABP4 FABP5 FAM124A FAM13A FAM20A FARP1 FAT2 FAXDC2 FBLIM1 FBN2 FBXW5 FCAR FCGR3A FCGRT FCN1 FDFT1 FFAR4 FGD2 FGD4 FGL2 FLRT1 FLT3 FLVCR2 FMNL2 FMNL3 FMO4 FN1 FNTB FOLR2 FOSB FOSL2 FOXN3 FPR2 FRMD3 FRRS1 FSTL1 FSTL4 FTH1 FUCA1 FURIN FXYD5 FXYD6 FZD1 FZD7 G0S2 G6PD GAA GADD45A GADD45G GAL3ST4 GALM GALNT12 GALNT3 GALNT6 GARNL3 GAS2L3 GATM GCHFR GCLC GCNT1 GFAP GGA2 GGH GGT5 GGTA1 GJA3 GJB2 GK GLA GLB1 GLIPR1 GLIS3 GLMP GLT1D1 GNA11 GNG12 GNG2 GPBAR1 GPD1 GPNMB GPR157 GPR162 GPR34 GPR68 GPRC5B GPT2 GRAMD1A GRINA GRN GSR GSTK1 GSTM3 GUSB H1-0 H2BC14 H3C12 H3C8 H4C16 HAMP HAVCR2 HCAR2 HCAR3 HDAC9 HEATR6 HECTD2 HES1 HES2 HEXA HGF HIF1A HIP1 HIPK2 HK2 HLA-DMA HLA-DMB HLA-DPA1 HLA-DPB1 HLA-E HMGCS1 HMGN5 HMOX1 HOMER1 HOMER3 HORMAD1 HPSE HR HS3ST2 HS3ST3B1 HSPA2 HTR2B HTR7 HYDIN IARS1 ICAM1 ID2 IDO1 IDO2 IER5 IFI27 IFI30 IFI44 IFI6 IFIT1 IFIT2 IFITM10 IFRD1 IGF1 IGF2BP3 IGFBP2 IGFBP4 IGFBP7 IL10 IL15RA IL1A IL1B IL1R2 IL1RN IL24 IL2RA IL36G IL6R ING4 INHBA INPP5B INSIG2 IQCK IRAG1 IRAK2 IRAK3 IRF1 IRF2BP2 IRF4 IRS2 ITGA3 ITGA4 ITGA6 ITGA9 ITGAD ITGAV ITGB3 ITGB5 ITGB8 ITPKB ITPR1 ITSN1 IZUMO1 JCAD JPT1 KANK2 KCNH6 KCNJ5 KCNK5 KCNMB4 KCNN4 KIAA0319 KIF17 KIFC3 KLF10 KLF9 KLHDC7B KLHDC8B KLHL13 KLRG1 KMO KRT7 KSR1 KYNU LAD1 LAIR1 LAMA1 LAMB3 LAMC1 LAMP3 LARS1 LDAF1 LDLRAD4 LGALS1 LGALS3 LGALS9 LGMN LGR4 LIF LILRA1 LILRA4 LILRB1 LILRB2 LILRB5 LIMK2 LIPA LMO2 LMO4 LOXL3 LPAR1 LPL LRP8 LRRC4 LRRC61 LRRK2 LTA4H LTB4R LTBP2 LTC4S LY75 LY86 LY9 LY96 LYN LYRM1 MACC1 MAD2L2 MAF MAFA MAMLD1 MAPRE3 MARCKS MARCKSL1 MARVELD1 MARVELD3 MATN1 MB21D2 MBOAT2 MDM2 ME3 MEF2C MEFV MEGF9 MEI1 MELTF MET METTL25 METTL27 MFHAS1 MGAM MGLL MGST2 MICAL2 MINK1 MLPH MMD MMP14 MMP17 MMP3 MMP9 MN1 MNDA MOB3B MOCOS MPHOSPH6 MPO MPZ MRC2 MRO MS4A4A MS4A4E MS4A6A MS4A7 MSANTD3 MSC MSMO1 MSR1 MT1E MT1F MT1G MT1H MT1M MT1X MT2A MTHFD1L MTHFD2 MTHFR MTSS1 MTSS2 MVK MXD4 MYCL MYH11 MYO10 MYO1B MYO7A MYOZ1 N4BP1 NAMPT NBPF10 NBPF14 NCAM1 NCCRP1 NCF1 NCF2 NCOA7 NCS1 NDRG1 NECTIN1 NECTIN4 NF1 NFE2L1 NFIL3 NFIX NFKB2 NFKBIZ NHSL2 NIBAN1 NID2 NINJ2 NIPSNAP3A NMRK2 NMT2 NOD1 NOS1 NOTCH3 NPC2 NPFFR1 NPL NRARP NREP NRGN NRP1 NRXN2 NSMAF NTN1 NXT2 OAF OAS1 OAS3 ODC1 OLFML2B OLFML3 OLIG1 OLIG2 OPLAH OTOA OTUD1 P2RX7 P2RY12 P2RY2 P3H2 PADI2 PAM PANX2 PAPLN PAQR7 PAQR8 PBLD PCDHGA12 PCDHGC3 PCNX1 PCSK6 PDE1B PDE4A PDE4B PDGFRA PDLIM7 PDPN PDXDC1 PELO PFKP PGD PGM5 PHETA1 PHGDH PHYHD1 PIK3AP1 PIK3CG PIK3R1 PIM1 PIPOX PITHD1 PKD2L1 PKIG PKP2 PLA2G15 PLAUR PLB1 PLCB2 PLCH1 PLD3 PLEKHA7 PLEKHG3 PLEKHM3 PLK2 PLPPR3 PLSCR1 PLXNC1 PMAIP1 PNPLA3 PNRC1 PON2 POU2F2 PPARG PPM1N PPP1R21 PPP2R3A PRADC1 PRCP PRDM16 PRDX4 PRG2 PRKACB PRLR PROC PROCR PROSER2 PRR5L PRSS36 PRXL2B PSAP PSAT1 PSTPIP2 PTAFR PTGER2 PTGES PTGIR PTGS2 PTPN1 PTPN12 PTPRO PXDN PXK QPRT RAB27A RAB32 RAB34 RAB38 RAB42 RAB7B RACGAP1 RAD51AP1 RAG1 RAPGEF1 RAPGEF3 RARRES1 RASD1 RASGEF1B RASGRP3 RCN1 RDH10 RDX RELB REPS2 RFTN1 RGS18 RHBDF2 RHOBTB1 RHOBTB2 RHOBTB3 RILPL2 RMDN3 RMI2 RNASE1 RNASE6 RNASET2 RND1 RNF144A RNF144B RNF150 RNF19A RNF19B RNF24 ROR2 RUNX1 RUSC1 S100A1 S100A12 S100A8 S100A9 S1PR2 SAMD13 SAMD4A SAMD9L SASH3 SAT1 SAV1 SCAMP5 SCIN SCN11A SDS SECTM1 SELENOM SELENOP SELENOW SEMA6B SEMG1 SERINC5 SERPINB7 SERPINF1 SESN1 SESN2 SGMS1 SGPP2 SH3BP5 SH3PXD2B SH3RF1 SHE SHISA4 SHISAL1 SHMT1 SIAE SIGLEC1 SIGLEC10 SIGLEC11 SINHCAF SIPA1L1 SIPA1L3 SIRT2 SLAMF7 SLC11A1 SLC16A6 SLC18B1 SLC1A2 SLC1A5 SLC22A4 SLC22A5 SLC24A3 SLC25A40 SLC29A4 SLC2A1 SLC2A3 SLC2A6 SLC2A9 SLC37A2 SLC38A6 SLC39A10 SLC39A14 SLC39A8 SLC3A2 SLC40A1 SLC41A2 SLC43A3 SLC44A1 SLC46A1 SLC5A3 SLC7A1 SLC7A11 SLC7A5 SLC7A8 SLC8A1 SLC9A1 SLCO4A1 SLCO5A1 SLFN11 SLFN12 SLITRK4 SNAI1 SNCA SNED1 SNRPN SNX10 SNX11 SNX21 SNX24 SOCS1 SOCS2 SOCS3 SOD2 SORBS3 SOWAHC SOX5 SPATA12 SPATA7 SPATC1 SPON2 SPP1 SPRY2 SPRY4 SPTBN2 SPTLC3 SQLE SQSTM1 SRC SRGAP3 SRM SRSF12 SRXN1 SSBP2 SSH1 SSPN SSR4 ST3GAL2 ST6GALNAC3 ST8SIA1 ST8SIA4 STAB1 STAC STARD13 STARD8 STEAP1B STEAP3 STING1 STK39 STMN1 STOX2 STX11 STXBP5 SUCNR1 SVIL SYNGR1 SYNPO2 SYT17 SYTL3 TAF9B TAFA3 TAGAP TALDO1 TANC1 TARBP1 TARS1 TBC1D30 TBC1D9 TCEA1 TCF7L2 TCN2 TDRKH TENT5A TEP1 TESK2 TFRC TGFA TGFB2 THBD THBS1 THRB TIMP1 TIMP3 TKT TLE1 TLE3 TLK1 TLR3 TLR4 TLR5 TLR7 TMCC3 TMEM106A TMEM117 TMEM121B TMEM132A TMEM144 TMEM158 TMEM266 TMEM37 TMEM38B TMEM86A TMIGD3 TMOD2 TMT1A TNFAIP3 TNFAIP6 TNFRSF11A TNFRSF18 TNFSF18 TNFSF8 TNFSF9 TNIK TNIP1 TNIP3 TNNT2 TOX2 TP53 TP53INP1 TPBGL TPD52 TPD52L1 TPPP3 TPST2 TRAF2 TRAP1 TREM1 TREM2 TREML1 TRIB3 TRIM14 TRIM16 TRIM32 TRIM5 TRPS1 TSC22D1 TSKU TSPAN12 TSPAN33 TSPAN4 TSPAN7 TSPYL1 TTLL4 TTYH2 TUBA1A TUBA1B TVP23A TXLNB TXN TXNRD1 TYROBP UBALD2 UBD UBE2D1 UCK2 UGP2 ULBP1 UPB1 UPP1 USP13 USP2 USP51 USP54 VAC14 VAMP4 VASN VCAM1 VCAN VDR VEGFA VMO1 VNN1 VNN2 VOPP1 VSIR VWCE VWF WARS1 WDR49 WIPF3 WNT5A WTAP WWP1 XK XPOT YARS1 YY2 ZBTB10 ZC3H12A ZFAND5 ZFYVE26 ZIK1 ZKSCAN4 ZMYND15 ZNF124 ZNF443 ZNF462 ZNF491 ZNF589 ZNF616 ZNF703 ZNF704 ZNF823 ZNRF1 ZSWIM4
